Source: Rummagene, which extracts columns of genes from supplementary tables. Genes are given as human symbols even where the study used another organism, and not in the table's order.

Genes (2222): DCLRE1C, EMP1, NINJ1, HGF, OR52A1, ANO2, ADGRL4, SLC19A1, EGFR, PRRG4, ZBTB16, VEGFC, LEF1, MYO9B, EFCAB14, CEP97, UBXN7, GRTP1, PRSS21, FPR3, OTUD7B, ZFX, PHF1, PCDHA9, FLNA, PTPN13, NECAP2, ZIC3, SLC12A7, INHBB, NACC2, PRKX, TSPAN6, ARHGEF10, ATG2A, IER2, PHTF2, MAF, SDC4, ARPC1B, PDE8A, TAF4, HSPB2, DUSP8, LPP, STON1, DDX39B, PLSCR3, LGR4, CCNT1, ZNF280A, TSKU, COL4A5, FERMT1, CYP11B1, GPRC5B, IRAK4, HTR3A, H1-0, KAT6B, COL1A1, RAB20, GFAP, ZNF408, VIM, SMC1A, SZRD1, GJA1, PTDSS2, SLC7A2, SOX17, CNOT3, CFLAR, EXPH5, COL1A2, IL1RN, RIN3, TBL1Y, TRAT1, PARP12, KLKB1, SLC5A7, CEP152, TCF3, UBIAD1, PIK3CB, DOCK6, EFS, USH1C, ECE2, EML3, COL5A3, PLEKHG3, ITGB5, PDGFRB, SMC3, CSK, MYL9, HTR1D, DTYMK, RABGAP1, NME4, SLC9B2, STAG1, CST5, CUX1, RGP1, PBOV1, FTSJ3, SCAF8, TMEM123, GPRIN2, CASKIN2, GSN, S100A1, LIMD1, ANKRD36B, SLC7A5, ALDH9A1, CCNB2, CD300A, ACBD4, CTSS, SOS2, SLC2A4RG, CDC42EP1, TTC28, OPRPN, DAB2, ZKSCAN8, COG4, ZNF562, MYBL1, OSMR, KRT75, GJC1, PROP1, REST, SRD5A2, GABRP, TCF20, IRF2BP1, PADI1, CYTL1, PTCH1, IRAK3, IL2RG, PSG9, OASL, LMCD1, EHBP1, LMO2, TGFB2, ZNF446, TAS2R1, APOL6, LY6G5C, LAMB2, NENF, CD177, NAA60, RBPMS, PLEKHF1, LYL1, FOXO4, LILRA4, APOLD1, LONRF3, YAP1, VANGL1, CILP, LPIN2, TRMT2B, LYN, NDE1, LCAT, FANCC, G6PC2, HBP1, IPO8, ZNF609, CAVIN1, MSRB1, KIR2DL4, KCNJ5, EDAR, PARVA, GATA2, B4GALT1, CD248, KCNJ2, LHPP, COL3A1, MARCHF3, GNRHR, LITAF, ABI2, CHD8, WDTC1, PDGFC, ACACB, SEMA4C, SGK1, CD58, TBC1D2, PKP1, IFNA10, TMPRSS11D, CLEC1A, HFE, SMCP, TLR4, RECQL, HYDIN, ZC3H11A, PAK1IP1, CSDC2, TRIM14, MCAM, OLAH, ZNF395, COPZ2, TESK2, FAM111A, SLC22A2, STAC, CCNE2, UNG, CD34, FAT4, SOWAHC, MED31, TBC1D17, ANXA2, DDIT4, COL11A2, PKMYT1, CD3D, GJB4, TBX19, CA1, RORC, UCP2, NCOR1, GPR4, CARM1, SOX12, VPS13C, HEY2, MAS1, GRAMD2B, CD1A, CRAT, ARSJ, RND2, CCNC, LRIG1, LLGL2, EZR, MSN, LAPTM4A, JADE3, PRMT2, PECR, ALDH4A1, CRIPTO, LPAR6, GRK5, CDC14A, ZNF324, NFIC, MYO1F, IER3, BGN, RYK, ALOX15B, CD33, KRI1, RAF1, SNTA1, SF3A2, MINK1, GUCA2A, ARHGAP29, SLC47A1, FOXJ1, CHRM2, CD1B, LSR, THBD, SEPTIN10, ADRB1, DOK3, PRPH, GJA4, H2AJ, IL22RA1, NR1H4, TSPAN12, RAMP2, HLX, USP53, SUMO4, CTBS, TPP1, KAT8, PDLIM1, E2F8, KIRREL1, PTTG1IP, TJP2, TSC22D4, SLC43A3, DNM2, SERPINH1, CHST11, IL1R1, NFKBIA, ANGPT2, ENO3, ITGA5, CXCR4, KLRD1, MLXIP, HAUS3, RPS6KA4, TRIM38, CLK3, LY6G6C, TRAF3IP3, CDKN1A, DDB2, TGIF1, YES1, G0S2, TNS2, PDZD2, BBX, IL2RB, ROBO3, ST18, GABRQ, SVIL, STAP1, SKIL, RASA4B, BSDC1, PLXNB1, GJB3, DENND4C, KRTAP5-8, DNASE2, IL18BP, MUTYH, RHBDF1, SIK1, TRIP10, LRP10, SLC22A14, MAT1A, AGT, PSTPIP1, H6PD, MTUS1, ANKZF1, SPTAN1, SFTPB, GRB7, CC2D1A, SIM2, SLC5A3, CDH22, SENP3, TMEM51, FCGR2B, PDGFA, PHACTR4, TFCP2L1, CP, LMF2, S100A12, TMBIM1, CCR4, IKZF2, AMPD2, RAB30, POMT2, USP12, TNFRSF10B, XAF1, SLC4A2, DHX57, CTRL, CARD8, COBLL1, ERBIN, TNFRSF10D, HIF3A, IL17RC, PCSK7, UBQLN3, SIKE1, ZNF217, TLN1, VEGFB, OLFML2B, GDPD2, BEST1, MSR1, CLIC4, TXNIP, SLC26A6, MCOLN3, SRCAP, SMC5, TMX1, HIPK2, PAX6, HAND1, SPOP, RPL13A, SPON1, LCN2, RASGRP3, TGS1, TBC1D2B, NRIP2, KLRB1, ELK4, FZD10, REV3L, ASXL1, ITGB8, ENTPD1, EN2, ZNF208, RARA, PRB1, CCL2, NOMO3, ADCY6, CBX8, CCR1, NANOGP8, POLA1, DCC, RBM38, RAD9A, PLGLB2, NSMF, FMO4, CLCNKA, ADRB2, DAAM2, P4HA1, PPP1R14D, GNA12, TFPI, TES, USP3, BAG3, PLCG1, RABEP2, ZNF701, ABLIM1, LY75, SON, LCP1, STEAP4, TAGLN2, GRIN2C, CSRP2, ELF1, LMAN1, AKAP9, EFHD1, CFHR1, ZC3H3, GIMAP5, EEF1D, ADAMTS1, PODXL, ITGAL, ENGASE, EPHA2, SERPING1, PDLIM5, RHOG, PTP4A2, DGKG, PRDX6, TGIF2, STOM, GABRE, NCAPD2, RGPD5, RGL2, ZNF33B, TRIM26, FGFR3, RHOC, SLCO3A1, MGAT1, PLEKHA5, RBM5, PLA1A, THBS2, EMP3, MFNG, SEMA3B, FZD2, VGLL4, MED12, PLCE1, RREB1, PCSK5, PRKG1, MGA, DNMT1, XPO6, CHMP1A, IL17RB, NTM, LIMA1, FDFT1, ZNF652, ANKRD40, MMP14, ACVR1B, SCN10A, AQP4, TMEM204, KIF1C, MUC1, NAA16, NFATC1, RIN2, PMP22, IL19, KDSR, BICD2, CASP10, ALPK1, DDX17, MYLK, KIR2DL2, GMEB2, TMEM63A, FOXN3, PLN, PELI1, TNS1, RNF122, CXCR1, PITPNM3, MTMR10, TIMP1, BORCS8, PLA2G2A, KLF11, ARAP3, CD84, CA7, ITPR2, ALOX15, LATS1, BRD8, TCN2, UBE2D3, CSH2, DRC11, CLCN1, S100PBP, AHI1, SRPK3, METRN, PUM2, MPST, CLDN5, CNOT6, NIPBL, INPPL1, TUBB6, EMID1, SERHL2, CDK13, PTPRU, TMEM176A, GPNMB, MT1X, NEU3, KANSL1L, GNG11, TGFBR3, FCGBP, DAP3, MTMR11, RCBTB1, CIDEB, PTCD1, MAP3K5, AIM2, LY9, HLA-A, SPRR2D, SLC39A1, SAFB2, SSTR3, BRPF1, MAML1, ZNF93, CREB3L2, CD38, C1QTNF1, LPAR1, FXYD3, FN1, PON2, NT5C2, GFRA1, TBX6, CHI3L1, NHERF1, ITGAV, ADD3, PAPSS2, C1QL1, CAV1, BMPR1B, RBL1, LUC7L3, CYTIP, SP110, DAPK2, FGFR2, SLC7A11, ST6GALNAC2, IQGAP2, PNISR, PTGER1, RNASE3, AKAP10, NUP188, GNAQ, GPR15, PRKAB2, APAF1, SFN, GNG12, BRD4, IGSF1, VCAN, ALDH3A1, ACSF2, CHSY1, SMAD5, EPB42, ZNF580, PACS2, NKX2-2, HP1BP3, SREK1, KCNE4, HS3ST3A1, TGM2, HAUS4, CEACAM1, BIRC7, MYO19, MNT, PRKAR2A, TEX15, CD52, SZT2, BAZ1B, GAS2L1, PSG1, GADD45G, MLC1, SCAMP2, GRHL2, VSIG10, AICDA, AFG3L2, RRAS, IKZF4, ID3, ITGA1, NCS1, PRPF38B, APBA3, RGS9, CNR2, SLC38A3, ENTR1, MORF4L2, BRCA1, ZNF345, IGF2BP2, EHD2, SEC14L1, FER, TRDMT1, GPR37, EYA2, RFX1, SELPLG, MXD4, TCL1B, HIBCH, IRF3, H2AC6, ZNF500, MYH11, SMR3B, NAA40, OLFML2A, NR2E1, ADM2, CYP3A5, HCFC1, SOCS7, BAZ2B, SEMA3G, NAT2, AKR1C3, ADGRF5, GDPD3, IREB2, REG1B, HSPA1A, LILRB1, LIMK2, CPQ, SLC7A7, TFEB, ZIC1, IRAK1, PXN, KLHL21, COLEC12, ACSS3, MS4A6A, IFNA7, KCNE2, TP63, TMEM94, ZBTB38, SDC3, CAVIN2, EVI2B, FKBP10, KLF15, ENTREP1, CNNM3, BRD1, IL37, HADHA, IFI16, GRIK5, DCLRE1B, CPEB3, CASP6, CERS4, KANK1, CLEC7A, MAPKAPK2, CDKN2C, EIF4A1, OR1D2, RCVRN, TAF1C, HOXC13, SSH3, CCDC88C, MAPK11, CCL25, TEX13A, DNAJB2, HSPA2, SLC66A2, NT5C, CDK19, PADI2, MACF1, ATP4A, DEFB1, PRRX1, STAT3, AVIL, CCL7, NASP, NAIP, CXCL2, DDR1, SCAF11, PDE5A, FDXR, DDX6, CA9, ABL1, GID8, GCNT4, ACADVL, TMPRSS3, OR5I1, KIF1B, PHLDB1, CHST12, RASSF4, SLC17A1, RBM6, PPIC, KCNJ10, CEL, POLQ, KIR2DS4, LRP4, FSTL3, ITPKB, USF2, TP53BP1, EEF1AKMT3, NBR1, ERAP2, TEAD1, ELF4, SULT1C2, ZNF358, CFI, PLA2G2F, SIX3, CD226, HAUS5, CAPN2, TST, DLC1, RGS16, DUSP1, NINL, EPB41L4A, FZD8, IFITM3, SORBS3, SLC38A12, KIF5B, TEX13B, KCNJ1, MT1G, PCBP2, PTPN2, TMT1A, FNBP1, MKNK1, USP1, MYO1C, SEMA4G, OR10H5, ATP11A, C7, STAT2, PLA2G3, B3GNT3, NCOA3, AHNAK, CEP290, CCL21, RNPEPL1, THRA, SRC, ZBTB35, MELK, ARB2A, VASP, HEMK1, MECOM, ASCL3, CHST3, HK2, GATA3, COL21A1, RPS6KB2, TRAF1, MT2A, PADI3, DVL1, CRYBG3, KIF13B, CTDSP1, ARHGEF10L, ACIN1, FZD7, TFAP2C, ABCB1, KAT2A, SLC1A7, FRMD4A, GYPB, PRAME, TRPS1, ARHGAP1, CDKN1C, QPRT, OSBPL11, ALDH7A1, MC2R, PABPC3, DSC2, ZNF37A, EIF2AK3, MYH9, TLE4, TWF1, CDH5, DRD1, RBL2, IKBKB, ECM2, PRKAG1, UBTD1, XPNPEP3, CBX5, AJAP1, CLCA4, ANK3, GNAI2, CCL18, PHF10, FBXO46, PPM1F, RHBDF2, CSNK1G2, PSAT1, IFNA6, ARHGEF26, NXPE3, STK17B, GMPR, EYA1, SERPINA4, SHB, AK4, FRMD4B, DUSP9, TRAK1, RB1, PAMR1, ZSCAN12, P2RY6, SURF1, ELAVL3, NALF2, AEBP1, SLC12A4, POU2F2, RBM41, FAF2, APOL3, RNF41, TNS3, NR2F2, TRAF4, SLC43A1, SLC14A1, NOVA2, SNX6, CYBRD1, LPAR4, RASSF8, TENT5A, CSF1R, NRAP, IGF1R, VNN2, WASF2, PLA2G5, ZDHHC14, BCAR3, JUNB, SLC6A8, DIP2A, MTF1, GYPC, CLDN18, ACSBG2, RAB27A, HNF1B, CTDSP2, ITIH4, DEFA6, PRKCA, WBP1L, NPFF, SLC4A4, SMARCC1, HIGD1B, UBE2I, SECISBP2L, PPARA, SRP19, LAMC1, SLC29A2, IL1RAPL2, TRIM22, ITGA10, FGR, R3HDM1, ARRB1, MICALL1, ACOX2, RAB31, RRP1B, DAZ1, FA2H, AFF4, H2AB2, ETV3, KIF13A, ANKRD1, PIK3R5, ARHGEF15, GLI3, PYCR1, GBP2, PLSCR1, STATH, DST, AXIN1, FABP2, TELO2, RBFA, PDCD1LG2, PRB4, LFNG, LRRC32, IGFBP4, KIR3DL3, AVPR1B, RPRM, KDM5A, CMTM6, CCNP, ATP1B2, MDM4, PLCG2, RAI14, LTF, MCM5, HLA-E, GSTK1, TIPARP, ETS1, DENND5A, SOX2, ZFP36L2, CYP4A11, CCN6, SP1, ITIH5, NDRG2, SLC27A3, HOMER3, GID4, LAMP2, ADGB, SLC7A9, TCF7, C4A, ARHGEF5, COX6A2, CEACAM5, CCDC170, SLC2A1, TRPC7, GPC4, NCR1, HACD2, PRKD3, DNASE1, TCF7L2, ZFP36L1, ROBO4, CEACAM8, ACP6, CYSLTR2, APOC4, DMPK, LDLRAP1, RPRD2, GAST, SLC6A16, FADS2, GAB2, GBP1, PCDHGA2, BANK1, MAP4K4, MICB, BCL10, VCAM1, PAK4, PHF2, FGFR1, AEN, SP140L, ARSD, TINAGL1, UBE2C, ABCA8, HLA-B, ADORA2B, ZNF768, SELENBP1, LYVE1, JUP, GML, MRAS, STAT5A, PGPEP1, COL4A4, NAGLU, RRBP1, OGFRL1, RNASE6, WNK1, ANP32B, LSS, FOLR1, MAP3K1, DDAH2, XAGE1B, CPN2, GNB3, SLC35E2B, FRYL, STK3, CLDN15, FLT1, MAGI2, PIK3C2B, ZFP91, PLOD1, XRCC2, THOC2, NAALADL1, OR2C1, ATF1, BTK, RAMP3, RASSF2, TMED1, CD302, CDSN, TMSB15A, KCNJ8, OMD, ARID3B, IL15, IL10RA, ACVRL1, SCAF4, NOP14, RIPK2, POLD1, SUN2, CTLA4, BAHCC1, SNAPC1, PHF3, NRXN2, MID1IP1, RHBDD3, BMP7, TACR1, SRGN, LZTR1, LDB3, PTN, HSD17B14, F3, RTP4, FOXF2, APH1A, SLCO1A2, CD4, TRAF3IP2, KRT2, KANK2, ATP1A2, TBXT, CCL5, MZF1, CD44, PLOD2, AAK1, TMEM140, SLC35F2, IQCK, PLVAP, MIIP, FMOD, RPS6KA5, ZNF264, ZNF516, TAF6, DNALI1, ACOT11, STT3A, FCMR, NRG2, CPM, FLRT3, NDRG1, YME1L1, PDK4, ARHGAP44, SIRT2, ATXN3L, IST1, MIS18BP1, PTPRC, ITPKC, SLC30A10, DENND1C, HGH1, SMG5, PITPNB, PLEKHO2, ZNF124, SMTN, HPR, SLC6A12, TULP3, LRCH3, ITGA7, GIMAP6, ADARB2, GAK, PRKN, CTSH, BTNL8, FOXC1, MMP1, NBPF12, SCARA3, IL6R, ADRA2C, PIP, PERP, HNRNPUL1, SAT1, CACFD1, IL1RAP, HLA-F, CDC42BPA, SYK, NXPH3, HRH2, CYP4F3, MYBPC1, PBXIP1, IL13RA1, STK11, IFNAR2, ELF2, SPTBN1, USP33, ABCB7, LTBP1, ACTA2, SUZ12, PLEK2, PAQR5, CYP39A1, CXCL9, HEPH, FGA, MMP12, DAZAP1, HOXA2, IRF1, PRRC2C, EWSR1, SMAGP, MLPH, UEVLD, SLC10A1, HIP1R, AOC3, SPP1, A1CF, CLEC5A, KDR, SLC44A1, ABHD4, HIP1, AMN, RHOQ, EFHC2, CUBN, SIX5, FAM193B, DOK2, BTBD7, SIGLEC15, CAST, FAM107A, STAG2, AHCTF1, SERTAD2, PIGR, NOTCH1, FYCO1, MT1H, MIER2, DCHS1, SERTAD3, ART1, SERPINA3, RGR, AMT, DAPP1, MED13, CCDC85C, ELK3, DOT1L, ZCCHC8, CABIN1, FXYD5, RARRES2, UNC45A, PDHA2, RGS1, ARHGAP45, ABCD3, SYF2, SLC6A11, NFATC4, KTN1, PODNL1, LAMP3, NPAS3, BMX, ATP5F1E, GRK4, IGSF9B, ALDH1A2, GABRB1, IL20RA, CARHSP1, TIE1, TGFB1I1, PRDM14, FGF2, TFAP2A, CHRNA3, KAT2B, KLHL24, OSBPL1A, EPAS1, NSUN7, PMVK, QKI, RALGDS, PARP11, NAGA, SERPINB4, SELL, DNAJC1, PLCD1, EHMT1, TNFAIP6, TMEM80, CENPB, PSPH, XPNPEP2, PMP2, VAT1, COL8A2, MAP7D3, SAMHD1, DND1, EIF4EBP1, ZBTB20, MXRA8, SULT1B1, PLCB3, CTAGE15, LEP, GTF2H3, HMG20B, STAB1, TOB2, SHPK, TRPM3, AGO3, PRKD2, CYP3A4, ACRV1, CAPN1, P3H1, CEACAM21, ID2, MID1, TGFBI, EMP2, MOBP, RGCC, TSPAN4, HSD3B2, SCRIB, ARHGAP5, ALLC, ADAP2, REEP4, NFE2L2, PTK2, C5AR1, NIBAN1, SH2D2A, KIFC1, EDDM3A, SYNM, FXR1, CCDC69, TBL1X, KIAA0040, CUX2, TNKS2, HIVEP3, KIF18B, DCTN5, MX2, ABCC3, ZNF444, SYNGR1, A2M, HSD11B2, OR7A5, PHLPP1, MMP20, RHOB, TEX261, OSBP2, NID1, LRP2, ACKR3, ITGA8, FBXW4, SKI, CDK6, KDM2A, ZFR, CREB3L1, SLF2, BAZ2A, OR2H1, PPP2R1B, DYNC1LI2, ZBTB39, NOX1, LIMS2, HTR1F, RESF1, SOX13, SNTB1, MUC5B, SRRM2, TOB1, MYBPH, RFX2, SSPN, EFNA1, C1QTNF3, MYT1, TTC12, DOCK5, PTPRZ1, S100A4, FZD1, CERS2, UBN1, GRK6, PSG3, GPR183, SETD1B, AASS, EXO1, RAB3IL1, DGCR8, SP100, MT1F, NEDD9, DISC1, SNAP23, PSD, ADGRA2, APPBP2, MT1M, MUC6, P3H4, ANP32A, KANK3, TP53, LMNB1, CYP27A1, BCL6, CD3E, GIMAP4, ABCA1, OGDH, PRLH, PFKFB3, FASTK, SYNE3, IL3RA, RASSF1, LYZ, IL4R, SLCO4A1, SOX5, CYTH1, TNFAIP2, CEP104, IVL, KPNB1, FERMT2, IPO13, DNMT3B, AUTS2, CBFB, SEMA4A, GP1BA, ARHGEF40, CASP7, RGS12, MAPKAPK3, CEMIP2, CREB5, BLM, TMPRSS5, CNTRL, C1GALT1, KIR3DL1, H3-4, RAD54L2, SEMA4D, ZFP36, EFNA2, LYPLA2, RBM15, ASPN, ZNF257, ELOA, F2R, BCAT2, SIRPG, SGSM2, CAMLG, ERN2, CD180, ADPGK, SEPTIN8, NAV2, ELSPBP1, POU2AF1, F7, SMAD6, PRG4, USP16, SUCLG2, SERPINB8, ZFHX2, RBM47, CBFA2T2, DDR2, ARHGEF38, ZCCHC24, TSPAN1, OLIG2, KRTAP2-4, EPN3, ZNF512B, DDX24, CYP4F2, PTH1R, COL4A3, RELA, PHEX, GGTLC1, PRDM16, CHD1, MRC2, TCF7L1, MSX1, PLIN3, CFDP1, NPL, PDE9A, LRFN4, MKLN1, ADPRH, CD2, HES1, CLASRP, FAM114A1, RCN3, NPHP1, CPB1, RUNX3, SMARCB1, MT1E, ZNF451, GJD2, TAOK1, LIFR, SIDT2, LAX1, EFEMP2, SLCO2B1, THSD4, CLDN11, PALLD, MAFF, MAP3K11, EIF4EBP2, ELAVL1, FKBP5, TRIM5, H4C9, EPX, RPL17, CALCRL, SERPINB13, RPS6KA1, PER1, CEBPB, FGL1, EIF3F, PLSCR4, COL4A6, ZNF669, S1PR1, CIC, PMFBP1, MT1HL1, KRT38, PXDC1, LGALS3, TRMT61A, LMOD1, SASH1, ZNF552, LTA, CETP, HAP1, MICALL2, PLOD3, PAWR, RAB11FIP3, H2BC15, TGFB3, TEX28, AGR2, TNFRSF1A, DMWD, FMO2, UBE2NL, U2AF2, XKR8, LMBR1L, ITGA6, PURG, UPB1, MORC1, BACE2, MC5R, ADM, CD163, CERS1, ZNF205, DIAPH1, EPB41L1, F11, CEP350, HEG1, TAF1, SCARF1, IGLL5, E2F1, TTC38, ACSL5, PGLYRP4, ERG, GALNT2, PAQR6, PPP4R3A, PIPOX, TNFAIP3, AZGP1, GPRC5A, ZNF117, CD22, HSPB6, PPIG, ENTPD2, DBN1, ABI3BP, CPSF4, CD151, KLHDC4, EMILIN2, AGFG2, PHGDH, MYOM1, SH3BP2, TUG1, MYOC, CHD4, SOAT1, CCL14, FOXO1, GOLIM4, CSF1, RXRA, VEZF1, ADGRA3, N4BP1, KLHL25, PAX1, UAP1L1, SERPINB10, SLC6A13, CYTH4, CEP164, ITGAX, P2RX1, BMP10, STARD8, B4GALT2, MFHAS1, METTL25B, SRRM1, ISYNA1, IL11RA, ST3GAL1, BMP1, BCL2, KMT2A, PREX2, SINHCAF, AMPD1, LBR, BHLHE41, GGA3, AFF1, GYS2, HLA-DMB, ATP4B, EP300, CXXC1, LASP1, SH2D4A, TSPY2, DENND2B, S100A2, DYNLT1, SOX10, MINDY1, SAR1B, TMEM43, TCAP, NEK1, SLA, SMG6, PGAM2, KCNJ15, SYPL1, CTNS, PPP1R13L, NUPR1, KRT6A, AQP1, GAL3ST4, BICRA, SEMA6A, BST2, CHRM4, SERPINA5, GREB1L, CAV2, STEAP3, ADAMTS2, EEF2KMT, GPR45, EPB41, BAK1, PLP2, RFX4, KLK10, BIN2, ARHGEF18, SLC17A4, APBB1IP, ICAM1, MYOF, PLXND1, SALL1, IFITM2, HMBOX1, SPATA1, WSCD1, NR6A1, PDE3A, CIT, PIM1, ANGPT1, MBD3, PCBP4, SPEN, SAMD9, PPFIA1, ECHDC2, PLXNB2, DCN, PPFIBP2, GNA13, CCNJ, MED13L, KLRC4-KLRK1, NR2F1, NXT2, RORA, PAIP2B, SCNN1A, POU3F3, RHOBTB3, NES, ID4, SOCS3, FBRS, HAS2, PCDHGA10, PCOLCE, PLEKHB1, RNF19A, CHERP, ABO, TNIP2, TAX1BP3, FSTL1, POLR2M, DRAM1, CD6, ANTXR1, RECQL4, CRCP, TCF12, CXCL10, TOR4A, MPZL2, STARD3, TEP1, WEE1, TNC, ZC3H7B, DHRS3, PDLIM4, ERF, ZNF675, LRP6, PSG7, PIEZO1, IQGAP1, PARP16, MTMR3, TAL1, ANAPC5, ACTL6A, SERPINB3, KHNYN, RRAD, DENND4B, ASAP3, PDE4DIP, IGFBP5, ATP10B, GLI2, DHFR, KCNN3, KPTN, DDX11, DUSP10, ZFHX3, DPF3, IRF2, FAT1, CEBPD, ZFHX4, KCNG1, PGF, IL2RA, SLC1A4, NEDD4, FLI1, DNAI2, CASP8, LCK, TAAR5, PRODH, CDK10, CRY1, CSN3, SPPL2B, GTF2H2C, UGT2B17, RHBG, KIFC3, TRIM8, SMPDL3B, EP400, P3H2, MYO10, MT-ND5, COL16A1, CPT1B, GRAMD1C, IFIH1, DVL2, ASCL1, USP47, KLF2, IFITM1, ZC3HAV1, GALNT10, ELN, ZNF219, WDR62, RBM7, GZMB, MDM2, PMAIP1, PIEZO2, SOX9, ABCC10, TBXA2R, NUAK2, CSPG4, TNP1, CASC3, TIMP3, PSME4, TSC22D2, PHF21A, SMARCD2, SLC2A9, YEATS2, FLCN, CXCL1, PHF11, CDR2L, GLYAT, SLC35D2, PABPN1, HGFAC, NEK7, SLC22A5, PLEK, PITPNC1, RAPGEF3, LYZL6, HLA-C, PPP2R5C, CPT1A, SPTBN5, TTC31, DGKD, NXN, CDCA3, DOK1, TJAP1, PNMT, IRF7, F11R, FZD9, NFAT5, ZHX3, ATN1, ZBTB33, ALAS2, NOP2, SIX1, YTHDC2, MTSS2, TLR5, GATAD2A, CSNK1A1, SPN, MYOT, BPI, C3AR1, PZP, ZG16, OR1G1, PRELP, GNRH1, BPIFA1, ZMYM5, MCL1, S100A10, HERC5, KRTAP1-3, PLA2G1B, PRF1, IFI44L, LHB, MAP2K3, AQP6, YBX2, ADGRE3, SPAG9, PIAS4, F2RL1, ATP10A, BMI1, ERCC5, AMOTL2, FBLN1, KLHL29, CUEDC1, CLU, PLAAT4, ACSM5, SPHK1, MAL, SLC13A4, GARRE1, PARD3, SERPINA6, MAP3K3, NFASC, LAT2, COL5A1, SLFN12, SPACA1, ANXA5, TMEM106C, USP6, PRDM12, GTF2IRD1, MTRR, NOTCH3, TMCC2, PTPN18, CLNS1A, BACH1, VEGFA, PGR, PALM, ZHX2, CD160, ESR1, CSPP1, FCGRT, RRAGC, PLIN2, ACAN, GEM, CSRP1, TBC1D9B, KLF4, CHI3L2, KCNJ16, KRT6B, LRP3, TP53I3, ALPI, EMX2, ADGRG1, TSPAN2, INPP5E, EBLN2, ZNF384, SELENOP, C6, UBE2Z, ZMYND8, NEO1, PLEKHM2, LSM14A, CRISPLD2, DBI, FOXF1, MXI1, CYB5R3, EPOR, TNRC6B, UNC5B, ENG, BCL7C, ZNF573, METTL8, NMB, TGM5, RETN, PLAUR, ACADS, AHCYL1, LTBP2, CHRM5, CARD10, CTBP2, SH2B2, CROCC, EPS8, BAZ1A, HEYL, GZMK, TNFRSF1B, PLP1, MAPKBP1, SIRPB1, PAPPA2, ABCC2, MYD88, KLHL2, P2RY14, PML, CRIM1, MITF, RHCG, WDR55, SIRT1, FMO1, TEX14, GPBP1L1, PSG4, CYP1A2, PHKA1, CASP9, TRIM25, BCOR, PPM1A, RPS21, BNIP2, MYO15B, ZNF160, INVS, GAS1, USP36, MAP7, FANCE, CD96, TGM4, RASL12, HDAC1, CER1, UTP20, DDX27, YBX3, BPY2, GGT5, UBA7, CDA, ZBTB44, CSN2, WWC3, ZBTB40, KIAA0930, PCM1, SGSM3, CPNE3, IL10RB, CRTC3, SERPINE2, CLCA1, CASQ2, TRAK2, MGRN1, TMEM47, E2F4, ZEB2, NOTCH2, LST1, KDM4B, SPATA2L, ZNF787, WWTR1, MAPK7, SLCO2A1, ADGRE1, PURA, CPED1, KDM4A, GMIP, ZNF423, POU5F1B, CCL16, IL16, RPL37, HOXB2, WNT2, GPT, BCAS1, APOBEC2, H1-2, ASXL2, ITSN2, TAP1, CCR8, TMEM164, NHLRC2, TMEM38B, RALA, TSPO, CACNA2D2, MCC, NUMA1, CLN8, MKNK2, APOBEC3G, ANG
Column: pgen.1004173.s003.xls-AD-UPREGULATED

Genes (1785): NDST3, ACTL6B, SLC4A1, HSD17B2, U2AF1, IKZF5, IL1RAPL2, MINDY1, NTSR1, SLC5A1, CD38, HNF1A, AUNIP, PGR, ARSF, ARHGEF28, MMP13, SLC5A4, THSD7A, MB, PFKL, FABP4, NAA11, NR1I3, CDK18, EPPIN, VEGFD, NR5A2, FSD1, ENTREP1, DRC4, CDH20, POFUT2, DPEP1, MYT1, PCDHGA10, GABRD, TMEM238L, PLEK2, NCAN, FAM131A, ADGRB3, HHLA1, TEX11, CAPN9, CHRM5, LGALS13, MCHR1, EMID1, LILRA4, HLA-DQB2, TEX13B, GPR143, ATP2B2, TNFRSF13B, DYNC1I1, BAIAP3, PROC, MAN1B1, UPK1B, GJB1, TNK2, GATA4, MUC7, TLR5, APOC4, SLC22A11, HECW1, GABRA4, GYPA, VHL, GP2, SOX5, CCDC9, RAMP2, FUT6, NPAP1, ATP1B2, GJB5, GAGE1, ENTPD6, S100A5, KRT9, ITGAX, LRIG1, CYP4F8, ABHD3, GLP2R, KLK10, DEFB4B, CDH22, FBXW10B, RASSF7, ANKFY1, UGT2B17, FPR1, AGO1, G6PC1, CNTNAP2, HIGD1B, GRIN2C, LIPF, CDKL1, TGM5, SGK2, TRPV4, TMPRSS4, IFNW1, SLC6A14, SMR3A, PMP2, IRF8, LAMB4, IL36R, SYP, SEMA6D, ODAD2, SPANXB1, GZMH, UMOD, ARVCF, ABCB11, ICAM3, NEBL, RIGI, ASIC2, S100A1, HBE1, ADAMTS20, SLC6A12, RPS3, ZNF816, PDE1B, PCDHB13, LEFTY1, KCNC3, JAG2, CORIN, ZNF821, SULT4A1, KLK8, HTR3B, HES2, GUCY1A1, FHL5, CCL21, SNAP25, LST1, VPREB3, CNMD, RPRM, SLC13A3, DNASE1L3, KLK1, BRINP3, CD19, SLC12A7, SNX15, CCL8, LPL, HRH3, ATP10A, TMEM51, MERTK, OLIG2, DLX2, PZP, ETV3, TTBK2, CLCA4, STARD8, LGALS9, EDA2R, XKR8, FAR2, MAP2, FOXH1, KLK6, GALNT8, PTGIR, CPVL, CELA3B, BTG4, SOAT2, WDTC1, ALDH1A2, INSRR, NEK9, IL37, CXCL10, PI3, NEUROD2, CCL1, AIF1, CDH7, ESR2, PKMYT1, C1QA, AVPR1B, FMO1, USH1C, BARX2, ZNF215, SNTG1, PCDH1, DNAH7, POU2AF1, CHRNA9, CD207, TP53AIP1, SMCP, DUSP21, CRIPTO, SSH3, PAX2, RRH, SNAI1, CHRNA2, GFI1B, CNTN1, DLK1, INPP5J, CALCA, MATN1, ADARB2, SLC7A10, CRYM, CYP46A1, BEST1, UNC5B, GPR20, GFRA4, TRIM31, MAT1A, NLRP1, CARD14, GPR6, NOS1AP, NCKAP1L, PTGER1, BATF3, NPY1R, HOXD10, TACC2, RHO, KCNJ14, KDR, HUNK, ABCC5, KMO, SLC22A13, IDO1, CD3D, SEZ6L, FABP6, MAPK11, GBX2, SLC6A9, PTGDR2, KCNJ15, SLC52A2, TACR2, EPS8L3, ZNF446, KHK, GBX1, RUNX1T1, TFAP2A, SULT2A1, DMRT1, PLEKHG3, CES3, IHH, C6, LCP1, GPLD1, GRP, RAB38, AP5Z1, GCM2, MYOZ3, TDRD12, CLDN4, PAX1, ACE2, GHSR, GABRB1, PER2, SLC6A20, CPB2, HLA-A, CHRNE, SARDH, IGSF3, APOBEC1, TMPRSS11D, HTN3, GNMT, MPP2, CASR, DGKB, MMP17, HOXD9, LHPP, NXPE4, SLC12A1, SPP2, PDIA2, APOL5, ARHGEF5, NECTIN2, RIMS3, TAS2R9, CLCN1, SIRT3, TG, SYT2, WDR62, PRG3, IFNB1, SCGB2A2, LHX6, ARTN, RGS11, PSG7, ABCC3, ZBED2, PDE3B, LYPLA2, PURG, L3MBTL1, SPIN2A, GABRA6, BRINP2, CLXN, NDRG4, SYT13, GUCA2B, ADAM21, CLDN16, CTBP1, PRB1, SCEL, PTPRH, JAK3, HOXB13, MMP10, TRAF4, AVPR2, EFCC1, MPP3, PRKG2, OR11A1, FGF12, G6PC2, SDS, CCL25, OR2F2, CNTN2, KIF26B, GPD1, FOXI1, TRIM29, SH3GL3, MAPT, SMPD3, ADAM28, DHX34, GRIP2, RASL11B, AURKC, RS1, PPP4R4, BLTP1, AAMP, REN, EFNA2, GJD2, PRLR, FKBP6, TNFSF18, MUC2, HAND1, AQP4, PACRG, TEKT2, RAB3IL1, MS4A4A, PDZK1IP1, ADGRL3, CACNG5, CACNA1F, RARA, ASIC1, HYDIN, SLC15A1, PAGE4, HTR1E, PLAC1, ADH6, PACC1, P2RX1, SIRT6, TJP2, PLXNB3, AVP, AMOT, IGSF6, CTAG2, ARR3, ZFC3H1, GYPB, SCNN1D, CSAG3, CD69, TRIM10, FUT1, TSPYL2, ADGRE3, BHMT, STX3, CP, NXF3, FAT2, ADCY1, SLC2A9, GUCA1A, MEP1B, SIVA1, PAK3, SLC68A1, ABCD1, E2F4, ZMAT4, KLHDC8A, SPOCK3, NPY2R, KCTD7, INHBC, NUP62CL, MYO3A, CDH6, SLC22A1, FOXN2, TH, ELAVL4, SLITRK3, TRPM6, HTR2C, FLCN, PLA2G3, MGAT3, ENPEP, PRSS16, ITPKA, REG1A, GUCA1B, UBQLN3, POU3F1, OSBPL10, OR1F1, MEX3C, PRND, MSR1, GABRB3, SMPDL3B, ACAN, GLRA1, MMP26, TNFRSF8, UPB1, CITED1, DMTN, IL12RB1, CRYGC, SLC17A1, KCNJ3, GPR32, HS3ST2, DZANK1, LCT, PON1, ANXA6, ASCL2, SPAG8, SLC17A4, IPPK, CDKL5, IL13, ZNF254, RAP1GAP, GLDC, CER1, SV2B, UBOX5, APOH, ALX4, GPR52, CCDC40, CHRNB2, TERT, SPAG6, CCDC87, RGR, TCTN1, SLC4A3, FASLG, GPM6A, POLG2, CCT8L2, MAGEA3, PDHA2, SPO11, ADAM15, KCNK3, GSTM2, MDN1, CACNA2D2, ZBTB7B, APOB, AANAT, CDH12, MCF2L, PIGR, NF1, EGR4, AFM, SOX21, PRKN, FEZF2, SCGN, P2RX2, RAB17, GAL, S100A7A, GK2, ALOX12B, GSC2, THNSL2, NOVA2, AAAS, SNAP91, RAG1, RYR2, MYO7A, FUT3, PAEP, TBXT, IFNA21, NEUROD1, MADCAM1, CYP4B1, DHX35, HCN4, FOXE1, GRM7, IL22, ETV1, TAT, RASAL1, OSBP2, SLC15A2, PDX1, GLRA2, SERPINB8, FCN3, DPEP3, CYP4A11, HSFX2, PCP4, AGTR2, AIPL1, FOXA2, EHF, UPK3A, HAAO, FABP7, KHDC1L, CARMIL1, NPC1L1, CAST, CFHR3, SELE, PHYHIP, KCNQ4, SMOX, VENTX, CD33, TFF3, KIR3DL3, LAD1, GRIK2, IL12B, OR2B6, PLAC8, ATN1, CADM3, PHACTR1, MS4A5, OSGIN1, SLC5A5, ELSPBP1, SIGLEC7, ARHGEF16, ELAVL3, CPA2, NEUROD4, P2RY2, FBLN1, SLC30A3, TREM1, IL3, PLEKHF1, NPPB, KREMEN2, IL1R2, KLK7, USP9Y, KIAA1614, LAT2, PEX26, CACFD1, PAX8, IL11RA, NRG2, RHOH, HLA-DOB, OR1G1, RENBP, NDUFA10, SDC3, PAK4, VIP, CNDP2, ARSL, SLC28A1, ZNF536, PLD2, KLF15, DLK2, CX3CR1, CLIC5, ALPG, MMP27, IL1A, RNF122, HSD17B3, NPAS3, IL18RAP, PLCB1, PCDH12, LMF2, ACP3, HBA2, NR2E1, FTCD, PHOX2B, RIF1, RGN, HTR7, PCYT1B, SLC45A2, MAPKBP1, TFAP2B, DUSP9, SEC61A2, PGC, TULP1, TMEM176A, NAT8, GRM8, WNT16, ITIH3, AQP8, SSX2, NKAIN1, XDH, SMIM2, CSF1R, NCAM2, ADAM30, KCTD17, REEP2, RGSL1, NRSN2, TBR1, PCDHA3, CRKL, GJB3, GPR12, SYN3, TREM2, PSORS1C2, CD163, DDC, FLRT1, TP53TG3C, PLSCR2, CHD5, SPINK1, CACNA1H, VWF, UCP1, OPRM1, TNN, BEST2, PLIN1, CHIA, MXD1, COL11A2, ZNF552, SRGAP3, TAC3, SPAM1, PCBP3, RIPOR1, SLC38A3, STMN4, LPAR3, ZDHHC17, CPB1, MSMB, HSD11B2, CHRNB3, PRM2, MIER2, PLA2G10, TGM3, TGM4, SLC17A2, DEFA6, CDY2B, IRF6, PCDHGA2, SEC14L3, ANO1, CCDC33, METTL17, PIP5K1A, ALOXE3, CA9, ENDOU, ERN1, GRIK5, ECE2, ETV4, GP1BA, BMP5, CIDEC, TFDP3, MOG, ITGB8, LAMC3, DND1, PDE6A, TPMT, ARHGAP33, KRT38, MATCAP2, NLGN4Y, IGFALS, GIT1, CLN6, ACTL7A, POLL, F11, SLC52A1, LOC102724971, CLDN17, NEUROD6, VOPP1, L1TD1, ICOSLG, PF4, HLA-B, PLA2G5, FAM110D, ENTPD2, SLC17A9, TEC, MIA2, GH2, DCAKD, CAMK1G, GJA4, HRH4, FANCA, GLB1L2, GRM3, ADM2, AHCYL2, RPS4Y1, SYT17, ELF5, RAD9A, ATP5MC2, ZDHHC14, TROAP, GHRH, GRM2, SCNN1B, XYLT2, OR1E1, BSN, MAGEA10, MC5R, SCLY, EDDM3B, ADAMTS13, LIM2, TTR, NUP133, TYRP1, DGKD, NSUN7, GRB7, SLC16A8, GOLGA3, POU6F2, POU5F1B, KRT3, IL5, SPTBN2, TSKU, TLE6, TSPAN1, PLEK, EPOR, ALB, AADAC, MAPK8IP2, PRDM14, SPINK4, CETP, MAP1A, MID2, CXCL9, ADRA2B, SSX7, HMGXB3, CD80, SLC1A6, PLAAT2, GALR3, LYPD3, TRAF2, TLR2, SLCO1C1, B2M, FOXF1, NCOA2, KLHL35, IFNA6, IL10RA, CSHL1, ADGRL1, ARHGEF7, AQP9, REG1B, SRY, TFF2, CTNNA3, SSX5, RHCG, CRYBA1, IVL, ANKS1B, CDSN, SFTPB, OTUB2, SLC27A6, PILRA, HRH2, MRE11, RASGRF1, PEAK1, GDF9, DEFA5, KCNA5, NXPH3, CORO1A, LGALS14, KCNK7, ZFP36, POLR3K, RAB1B, PRKACG, ABCG5, ZNRF4, ABHD11, HLA-DQB1, SLC9A3, CALML3, SLC6A4, EDN2, CPN1, E2F2, IFNA7, CALB2, MUC13, KCNA1, ETNPPL, MAOB, MAPK12, TRHR, TNIK, CYLC1, MLEC, SCD5, TP53TG5, RHAG, PRODH, FMO4, ATP6V0A4, KRTAP5-9, TAS2R10, EPB42, PNLIPRP1, HBQ1, HRK, PKP3, ARF3, ESRP1, TMPRSS6, KCNK10, RNF216, CLCN2, CD1D, H4C1, OR2C1, FOLH1, PPP1R13L, MTG1, CABYR, KRT6B, STARD5, PPP1R14D, AMBRA1, E2F1, PSMD4, PLXNB1, TMC5, OR12D3, BIRC7, DNAAF1, GRIK1, ZNF507, PRICKLE3, FBXO41, ACVR1B, BTRC, CACNG2, PADI1, TPO, IL19, MPZL2, CHRNA3, UBE2O, OR10H5, BRDT, MUC5B, LHCGR, A1CF, SLC4A8, RHOD, SLAMF8, MS4A6A, GRPR, LILRB3, ATP2B3, HLA-DMB, CENPN, HDAC6, HOXD12, CEND1, STON1, PRODH2, SERPINB3, PNOC, TASOR2, DDN, CACNA1C, PCDHGB6, GJC2, PIGO, SIX6, SERPINB5, KCNE1, ABCC8, NRL, SLC5A2, TMEM127, WNT3, ZG16, PPY, DOC2A, SLC44A4, FXYD6, CD79B, B3GALT1, FUT5, PADI3, CD300C, FUT9, HLA-C, MAP3K9, CAB39L, CXCL11, RAB3A, SI, CRYBB2, DLX6, MCTP2, SEMA4A, CD22, PNO1, TLR7, SPATA31A7, KRT35, CACNG3, NPY, LECT2, AJAP1, GDPD2, TUBB1, LHX3, HCLS1, ADAM19, LY86, ZNF419, FCGR2A, SORBS3, KCNE2, IGHMBP2, STRA6, BTNL3, CRB1, HPN, IQSEC3, RASL10A, TLL2, SLC17A7, GPR35, ELOVL5, TF, IL33R, CHURC1-FNTB, CYP2B6, KLK3, NR4A1, ESRP2, CACNA1B, PAQR6, PIK3R3, CDK5R2, MAGEC1, MAGEB3, HNF1B, FOXP3, FGF22, LRRC20, ASCL3, P2RX6, DNAH6, LCE2B, IRF5, LMX1B, NEU2, KCNIP2, TMEM161A, CCR2, CRYBA4, GABRR2, NHERF4, MUC3A, BICRA, TIMM17B, IRF2BP1, WRNIP1, ZNF219, KIR2DL2, CLDN18, ARL14, TRAPPC4, PGGHG, KCNJ10, RGS16, SERPINB9, KRT75, CCNO, STAG3, SELP, GPSM3, SLC9A5, NRIP3, CYP17A1, NMBR, CDH18, BSPRY, GNG3, ACSM2A, CSF3, TAS2R13, CYP2E1, POU2F1, F7, CDHR2, SSX3, SCD, PPP1R2C, SLC7A9, LGI2, GPR171, RUNDC3A, KCNA10, GABRP, NOL4, RUFY1, DRD5, CBFA2T3, HTR1B, BMP3, MARCHF1, FARP2, PRMT8, PAK5, AQP2, GNAT2, MAGEB4, GDF2, SLC6A13, HAP1, CD180, STXBP5L, LGALS7, RAB26, SPRR2D, ABCC6, TFRC, NMU, PTK6, TINAGL1, RPL18, HOXC11, OPRL1, TRPV5, CCKBR, DSPP, CRX, CLCNKB, TAF6L, CXCR1, ACTL8, PAK6, PDE4C, FOXG1, PCDHGA11, RIMS2, MKS1, SOSTDC1, FLT3, KCNJ9, CA1, MYO1A, NECAB3, DSG3, SERPINB4, MAP3K19, PSD, MUC4, HGD, EIF4EBP2, PDE6G, CST2, CLEC7A, SREBF1, CAMK2A, EIF4G2, PIP5K1C, NSG2, XYLB, GALNT14, GFOD1, TRIM17, CNTFR, TRIM34, PNMT, NOS3, GRM1, USP6, SIGLEC15, PNPLA2, MAGEA2, PTPRT, TLR8, MOBP, CACNG4, LALBA, GPR87, OPN1SW, CRYAA, CSPG5, FPR2, MEPE, DRD2, ASIC4, SFTPD, SERPINA7, VSIG10, TBX5, DBH, MOB3B, ANGEL1, DHRS2, SLC22A7, TSPO2, CD2, CDX4, PRDM12, IL36RN, GSTA3, OPCML, GCOM1, IQSEC2, LEP, RBPJL, TMPRSS2, TSPOAP1, TRIM46, ZPBP, BMX, GRIA1, C8B, INKA2, VAMP1, ABCG4, MACF1, COLEC10, FGF14, TMEM62, ABCA4, HBG1, HPX, GCNT3, ECEL1, TFCP2L1, PADI2, LAG3, PTCRA, CHAC1, ADAM18, KIAA0319, ACAT1, CD1C, PROP1, P2RY1, PPM1H, CAMK2B, SPIB, TRMT9B, SERPINA5, CLCN7, RPL10L, RORB, OTUB1, WNT8B, BBOX1, LUZP2, DIO3, POLR3G, KCNA2, PLK1, CLCF1, KRT33B, GRM4, SPMAP2, GRIN2A, SIGLEC6, PRKCG, KIF5A, SLC39A2, LAMP5, PRL, RNF186, TMEM176B, LTB, PAX5, CTRC, SF1, KEL, ST8SIA3, IL2RB, GH1, EVPL, CDH3, BTNL2, ZNF747, PKLR, ACKR1, CD74, KRT24, CALB1, HGH1, MBP, TIMP4, CDHR1, SLC39A9, BCAN, VRTN, FAM163A, FOXN1, FCER2, NFRKB, GNA13, FUZ, RAB20, CHP2, TACR1, MASP2, ADAM22, PRB4, CST8, CLDN1, IFNA10, APOBEC3G, NR2E3, SLC22A6, ANGPT4, NR0B2, GPR17, SHMT1, SLC6A2, CTSE, REC8, PRKCB, CD86, FGL1, TSPAN8, RFPL3, OR1D5, SOX17, TLX1, ADAM7, NOTCH4, RDH16, CDK20, PRDM11, TAS2R8, VIL1, GPRIN2, KRT4, NRGN, TBC1D22B, CHRNG, NCR2, FPR3, F13B, FFAR3, CD5L, CYP2A6, RASGRP2, CALY, SLC7A8, LAPTM5, MMP24, ADAMTS12, RAMP3, TPT1, MXD3, OR2H2, ADAMTS9, OTOR, STRADA, DPP6, TACR3, MSH4, SIGLEC9, ATP12A, HSPA6, SLURP1, SEMA3G, PEX5L, SYNM, F12, CNIH3, CCNP, DAZ1, LILRB4, CADM4, CYP1A1, CD1B, BMP10, YEATS2, MSLN, DCT, TDRD1, BPIFA1, GRIN1, MAPK10, DDX3Y, GRM6, ALDH1L1, BRD9, RHOBTB2, OVOL2, DMWD, FBXL18, PKP1, HLA-DRA, H4C9, AMN, RHBG, SLCO5A1, MTARC1, KIFC1, TULP2, SLC17A6, FOSB, GK, A4GNT, PCDHGC3, NELL1, ATRNL1, CLEC2D, HLA-DQA1, DAO, NCAPH2, OCA2, GCK, KLK2, FAM107A, SEC14L4, TSPY2, NR5A1, RARG, SAA4, CHRNA4, PRSS8, FAM90A1, ICE1, DMXL2, CYP1A2, FYCO1, PPARGC1B, COL9A1, HAO2, B4GALNT1, REPS2, TMPRSS15, SLC22A8, EDAR, GNAT1, HLA-DOA, FNDC4, ALDH3B2, SH3GL2, HMHB1, TUBB4A, GPX5, MAPK8IP1, EPN2, INHA, MMP25, GBA3, HAMP, TPSG1, NECAB2, KDM4D, S100A14, KCNH2, TCL1B, PLPP2, CYP3A43, SLCO4A1, TMPRSS11E, TMEM8B, B3GAT3, CA7, TOLLIP, CEP250, VIPR2, KLRB1, TECTA, COLEC11, HSD3B1, HBD, SV2C, BCAM, ARHGEF15, SULT1C2, EFNB1, LRRN2, CBL, ABO, TAAR5, FAM184A, SRC, SEMA3D, KCNG1, CD3E, GAGE4, TNR, ADAM11, JPH3, HYAL4, OSBPL1A, GUCY2F, SYCP1, ADIPOQ, CLCA1, PRAMEF12, HLA-DPA1, CRISP1, PRSS3, ATF7IP2, CST5, RET, CYP7B1, SLC8A1, PCDHA2, GABRA3, ADCYAP1R1, ATP5PD, LYVE1, CD40, NR4A3, STX1A, REM1, DOT1L, NCOR2, SPRR1A, AMHR2, OR7A5, SYN2, PAPOLB, RSPH6A, UGT1A8, RAPGEF3, RHBDL1, ENTPD3, FABP1, MVK, SLC18A1, SAG, TRIM15, GRIA4, AKR1C1, ATG13, ATP2A3, TUBA4B, CDH5, CD1A, FGFBP1, ATP2C2, RAP2A, TAS2R3, TMEM40, ADCK2, LMTK1, CDH19, CPLX2, TNK1, CSN1S1, MARCO, MYO15A, KCNIP1, GNAO1, TGFA, CHAF1B, SLC12A3, TCL1A, OVOL1, SCAMP5, SLC8A2, NR6A1, IL36A, TMPRSS5, EPHB2, ZBBX, DEFB126, CACNA1D, ATP6V0A1, NPHS2, PAGE1, CTNNBIP1, OGDHL, STAB1, PMCH, KLK11, PIGQ, SIGLEC1, VSX1, GDF5, CCKAR, TTPA, HCRTR2, WSCD1, GTPBP3, KCNJ1, IL1RN, IRX4, GPR173, ANKRD40CL, PTPRN, PGLYRP4, HSD3B2, TNS4, NEDD9, INSL5, LGALS2, MAP3K10, CPNE6, LRRC61, PTGER4, ARID3B, BMP7, AHDC1, PRCP, CYTH4, SYNGR4, CCNJL, GABRA1, KRT85, MPZ, NPHS1, GYPC, DNAH3, ZNF467, NT5DC3, ASXL3, HMGCS2, XAGE1B, FCGR2B, FXYD3, FGA, RNF43, INSL6, CFTR, MPPED1, DOK2, TCTN2, ITPK1, SLC13A4, TNFRSF10C, LNPEP, RLBP1, COL9A2, GALR1, ROPN1, B3GNT4, C4BPB, ITGB4, SPTBN5, H3C12, PNMA3, ACTN3, KRTAP2-4, TRPC7, KCNQ3, SLC10A1, PLCG2, SRSF5, HBB, RPS16, MYBPC3, NLRP3, TAGLN3, HLF, SPDEF, SERPINI2, GML, PPP1R17, CHERP, BUD23, PCLO, SPATA6L, KLKB1, SLCO2B1, NHLH1, KANSL3, KDM5D, PYHIN1, IPO8, ANXA8L1, KCTD14, SEMA6B, SCN2B, KLHL11, FAIM2, SLC23A2, MPL, CLDN9, SPRR3, PAX9, FOXJ1, GPR137, ACSBG1, KAT6A, KRTAP5-8, SIM2, ELMO2, ASTN1, CRYBB3, CEMP1, ODF1, PCDH17, GPR78, CD5, PHC2, IMPDH1, VGLL1, SCML2, AQP6, PMFBP1, SSTR2, RHD, GLP1R, KRT2, ZNF80, TPCN1, KCNMB1, CAMKV, PLAAT4, CLDN10, GLI1, GABRG2, FEV, HCAR2, OR2S2, SLC19A3, KCNB2, TEX13A, RORA, CRP, C7, PAX4, ART1, C4BPA, LRFN4, SPTB, CTAG1A, CRYBB1, SSX4, ELOA2, GRM5, CLEC10A, FA2H, PLVAP, KCNN2, KSR1, WWC1, COL7A1, ELK1, POF1B, CIT, SPANXC, ONECUT2, B3GAT1, SPN, NOS2, DKK4, PLLP, ALLC, GPRC5D, GNAS, BEGAIN, PCDHGA1, MEP1A, KCNJ4, SHC3, YOD1, XRCC3, ERC1, IRF4, KLK12, SERPINA4, SKAP1, MUC6, MIP, KLK5, SPAG11B, SIX3, RHCE, NOS1, CELA3A
Column: pgen.1004173.s003.xls-Asthma-DOWNREGULATED

Paper: PMC3930576 (part 3 of 9)
